Paper: PMC5687571
Source: Rummagene, which extracts columns of genes from supplementary tables. Genes are given as human symbols even where the study used another organism, and not in the table's order.

Column: v1.xml-TABLE_I-Unnamed_0
Genes (10): F9 F7 F2 F8 F10 ATP5PF F5 F12 F11 F3
